Paper: PMC10189495 (part 5 of 11)
Source: Rummagene, which extracts columns of genes from supplementary tables. Genes are given as human symbols even where the study used another organism, and not in the table's order.

Column: mmc10.xlsx-HCN1_combined-Gene
Caption: S2 and S7, Data S5 and S6, and Tables S4, S5, S6, S7, S8, **S9**  Table S9. Interactor and non-interactor genes in the 19 individual IP and the 9 combined datasets, related to Figure 2
Genes (1526): AARS1 ABAT ABCA1 ABCA13 ABLIM1 ABLIM2 ABLIM3 ACAA1 ACADM ACAT1 ACAT2 ACLY ACOT7 ACOT8 ACOX3 ACSL3 ACSL4 ACTA1 ACTB ACTBL2 ACTC1 ACTG1 ACTL6B ACTN1 ACTN2 ACTN4 ACTR10 ACTR1A ACTR1B ACTR2 ACTR3 ACTR3B ACVR1B ACVR2A ADAM10 ADCY8 ADD1 ADD2 ADD3 ADGRL1 ADGRL2 ADGRL3 ADH5 AFAP1 AFDN AFG3L2 AGAP1 AGAP3 AGPS AHCY AHSA1 AJM1 AK1 AKAP11 AKAP12 AKAP13 AKAP5 AKAP9 AKR1A1 AKR1B1 AKR1C1 ALB ALCAM ALDH18A1 ALDOA ALDOB ALDOC ALK ALYREF ANK1 ANK2 ANK3 ANKRD28 ANO2 ANXA2 ANXA5 AP2A1 AP2A2 AP2B1 AP2M1 AP2S1 AP3B1 AP3B2 AP3D1 AP3M1 APC2 APLP1 APLP2 APOB APP ARAP1 ARF1 ARF4 ARF6 ARG1 ARGLU1 ARHGAP1 ARHGAP21 ARHGAP39 ARHGDIA ARHGEF11 ARID3A ARID3B ARL3 ARL6IP5 ARL8A ARL8B ARPC1A ARPC2 ARPC3 ARPC4 ARPC5 ARPC5L ARVCF ASAP1 ASIC1 ASTN1 ATAD3A ATAT1 ATIC ATL1 ATP1A1 ATP1A3 ATP1A4 ATP1B1 ATP1B3 ATP2A2 ATP2B1 ATP2B2 ATP2B3 ATP2B4 ATP2C1 ATP5F1A ATP5F1B ATP5F1C ATP5F1D ATP5IF1 ATP5MF ATP5MG ATP5PB ATP5PD ATP5PO ATP6V0A1 ATP6V0D1 ATP6V1A ATP6V1B2 ATP6V1E1 ATP6V1G2 ATP6V1H ATP8A1 ATP8A2 ATP9A AZGP1 B3GALT2 BANF1 BASP1 BCAS2 BCAT1 BCLAF1 BCO1 BMPR2 BNC2 BRINP3 BRSK1 BTBD10 BTF3L4 BTK BTN2A1 C12orf57 C19orf53 C1QBP C1QC C1orf35 C2CD3 C3 CACNA1E CACNA2D1 CACNB1 CACNB3 CADM1 CADM3 CALM1 CALML3 CALML5 CALR CAMK2A CAMK2B CAMK2D CAMK2G CAMKV CAMSAP2 CAMSAP3 CAND1 CANX CAP1 CAPN5 CAPRIN1 CAPZA1 CAPZA2 CAPZB CARMIL3 CASK CASP14 CAT CBARP CCDC88A CCDC88C CCNY CCP110 CCT2 CCT3 CCT4 CCT5 CCT6A CCT7 CCT8 CD200 CD47 CD81 CDC42 CDC42BPB CDC42BPG CDC50A CDC5L CDH2 CDSN CELSR3 CENPV CEP131 CEP135 CEP170 CEP97 CFL1 CFL2 CHCHD3 CHCHD6 CHD9 CHMP1A CHMP1B CHMP2A CHMP2B CHMP3 CHMP4A CHMP4B CHMP5 CHRNA3 CHRNB4 CHTOP CIRBP CKAP4 CKAP5 CKB CKMT1A CLASP1 CLASP2 CLIC1 CLIP1 CLIP2 CLIP4 CLSTN3 CLTA CLTB CLTC CMAS CMIP CMPK1 CNDP2 CNNM4 CNOT12 CNP CNRIP1 CNTF CNTFR CNTN1 CNTNAP1 CNTNAP5 COPG2 COPS4 CORO1A CORO1C CORO2A CORO2B CPEB4 CRABP1 CRACD CRIP2 CRMP1 CS CSNK1A1 CSNK2A1 CSTF2 CTBP1 CTNNA1 CTNNA2 CTNNB1 CTNNBL1 CTNND1 CTNND2 CTSD CTTN CWC15 CXADR CYC1 CYFIP2 DAAM1 DAB2IP DAPK1 DARS1 DBN1 DBT DCD DCLK1 DCLK2 DCTN1 DCTN2 DCTN3 DCTN4 DCTN5 DCX DCXR DDAH2 DDOST DDX1 DDX17 DDX23 DDX3X DDX41 DDX5 DDX56 DECR2 DES DHX15 DHX29 DHX30 DHX9 DICER1 DISP2 DLAT DLG1 DLG4 DLG5 DLST DMTN DNAJA1 DNAJA2 DNER DNM1 DNM1L DNM3 DOCK11 DOCK6 DOCK7 DPY30 DPYSL2 DPYSL3 DPYSL4 DPYSL5 DSC1 DSG1 DSP DST DSTN DYNC1H1 DYNC1I2 DYNC1LI1 DYNC1LI2 DYNLL1 DYNLL2 DYNLRB1 DYNLT1 ECEL1 ECH1 ECHS1 EDC4 EDIL3 EEF1A1 EEF1A2 EEF1G EEF2 EFHD2 EFTUD2 EHD1 EHD3 EIF2B1 EIF2S1 EIF2S2 EIF2S3 EIF4A1 EIF4A2 EIF4A3 EIF5A ELAVL1 ELAVL2 ELAVL3 ELAVL4 ELOB ELOC ELOF1 EMD ENAH ENO1 ENO2 ENY2 EPB41 EPB41L1 EPB41L3 EPB41L5 EPHA3 EPHA4 EPHA5 EPHA6 EPHA7 EPHB1 EPHB2 EPHB3 EPRS1 EPS15L1 ERC1 ERC2 ERH ERP29 ESD ETFA EWSR1 EZR FABP5 FAM167A FAM171A1 FAM171A2 FAM89A FAM89B FARP1 FARSA FASN FAU FBXO41 FBXW11 FCF1 FDPS FGF13 FHOD3 FICD FKBP4 FLG FLG2 FLII FLNC FLOT1 FLOT2 FMNL2 FMR1 FN3K FRMD4A FRY FRYL FSCN1 FSD1 FSIP2 FTSJ3 FUS FUT7 FXR1 FXR2 FYN G3BP2 GAB2 GABARAP GABARAPL1 GABARAPL2 GABRA3 GAK GANAB GAP43 GAPDH GAPDHS GAS2L3 GDAP1 GDAP1L1 GDI1 GDI2 GFRA1 GFRA2 GGH GIT1 GIT2 GLIPR2 GLO1 GLRX3 GNA11 GNA12 GNA13 GNAI1 GNAI2 GNAI3 GNAL GNAO1 GNAQ GNAS GNAZ GNB1 GNB2 GNG2 GNL2 GNL3 GOLGA3 GOLGA4 GOLGA7 GPC2 GPHN GPI GPRIN1 GPX1 GRAMD1A GRB2 GRIP1 GRN GRSF1 GSK3B GSN GSTP1 GTF2B GTF2I GTPBP4 H1-0 H1-10 H1-2 H1-3 H1-4 H1-5 H2AC18 H2AC4 H2AC7 H2AX H2AZ1 H2BC15 H3-3A H3-4 H3C1 H3C15 H4C1 HACD3 HADHA HAL HCN2 HCN3 HCN4 HECTD1 HERC1 HERC2 HGS HIP1 HIP1R HK1 HLA-A HLA-C HNRNPA0 HNRNPA1 HNRNPA2B1 HNRNPA3 HNRNPC HNRNPD HNRNPF HNRNPH1 HNRNPH2 HNRNPH3 HNRNPK HNRNPL HNRNPM HNRNPR HNRNPU HNRNPUL1 HNRNPUL2 HP1BP3 HPX HRAS HS6ST1 HS6ST2 HSBP1 HSD17B10 HSD17B12 HSD17B4 HSP90AA1 HSP90AB1 HSP90B1 HSPA12A HSPA4 HSPA4L HSPA5 HSPA8 HSPA9 HSPB1 HSPD1 HSPE1 HSPE1-MOB4 HSPH1 HUWE1 HYOU1 IARS1 IDH1 IDH2 IFIT3 IGF1R IGF2BP1 IGF2BP2 IGF2BP3 IGFBP5 IGSF3 IGSF8 IL1RAP IL6ST ILF2 ILF3 IMMT INA IPO5 IQSEC1 IQSEC2 IRGQ ISLR2 IST1 ITFG1 ITM2B ITM2C ITSN2 JAK1 JAKMIP1 JAKMIP2 JAKMIP3 JUP KALRN KARS1 KCTD16 KCTD7 KCTD8 KHDRBS1 KHDRBS3 KIAA1549 KIDINS220 KIF21A KIF21B KIF26A KIF2A KIF3A KIF5A KIF5B KIF5C KIFAP3 KIRREL3 KLC2 KLHL26 KNTC1 KPNB1 KPRP KRAS KRT1 KRT10 KRT13 KRT14 KRT15 KRT16 KRT17 KRT18 KRT19 KRT2 KRT222 KRT3 KRT31 KRT34 KRT36 KRT4 KRT5 KRT6A KRT6B KRT6C KRT72 KRT73 KRT77 KRT78 KRT79 KRT8 KRT80 KRT9 L1CAM LACTB LCN1 LDHA LDHB LDLR LETMD1 LGALS7 LIFR LIG3 LIMA1 LIMCH1 LIN7A LIN7C LIX1L LLPH LMO7 LNPEP LONP2 LRBA LRCH2 LRCH4 LRP1 LRP3 LRPPRC LRRC47 LRRC49 LRRC59 LRRFIP1 LRRFIP2 LRRN3 LSAMP LSS LY6H LYAR LZTS1 LZTS2 MACF1 MACO1 MACROH2A1 MAGI3 MAP1A MAP1B MAP1LC3A MAP1LC3B MAP1S MAP2 MAP2K2 MAP3K4 MAP4 MAP4K4 MAP6 MAP7 MAP7D1 MAPK8 MAPK8IP1 MAPK8IP2 MAPK8IP3 MAPRE1 MAPRE2 MAPRE3 MAPT MARCKS MARCKSL1 MARK1 MARK2 MARK3 MATR3 MCCC1 MCCC2 MCRS1 MCTP2 MCTS1 MCU MDH1 MDH2 MDK METTL17 MFF MIA3 MIB1 MICAL3 MICOS13 MICU1 MICU3 MINK1 MIPOL1 MMP15 MMS19 MOAP1 MPG MPRIP MRPL14 MRPL15 MRPL22 MRPL33 MRPS12 MT-CO2 MTCH2 MTCL2 MTCL3 MTFR1L MTMR2 MTUS2 MTX2 MVB12B MVK MVP MYCBP2 MYEF2 MYH10 MYH11 MYH13 MYH14 MYH7B MYH9 MYL12A MYL12B MYL6 MYL6B MYL9 MYO18A MYO1B MYO1C MYO1D MYO5A MYO5B MYO5C MYO6 MYO9A NACA NAP1L1 NAP1L4 NAPA NAPB NARS1 NAT10 NAV1 NAV2 NBEA NCAM1 NCAM2 NCKAP1 NCS1 NDEL1 NDRG4 NECAP1 NEDD4L NEFH NEFL NEFM NEO1 NES NEURL4 NF1 NF2 NGFR NHERF2 NIPSNAP1 NIPSNAP2 NLGN2 NLGN3 NLGN4X NME1-NME2 NMT1 NNT NOL12 NONO NOP16 NPDC1 NPEPPS NPM1 NPTN NRAS NRP1 NRSN2 NRXN2 NSDHL NSF NSG1 NSG2 NTRK2 NUCLEOLIN NUDC NUDT21 NUMA1 NUMBL OAT OCIAD1 OGA OGT OLA1 OPA1 OSBPL3 OSBPL6 OSBPL8 OTUB1 OXCT1 OXSR1 P2RX3 P4HB PABPC1 PABPC4 PAFAH1B1 PAFAH1B2 PAFAH1B3 PAK5 PALM PALM2AKAP2 PARK7 PARP1 PCBP1 PCBP2 PCDH1 PCDH17 PCDH18 PCDH8 PCDHA1 PCDHA11 PCDHA12 PCDHA2 PCDHA4 PCDHA8 PCDHAC2 PCDHB10 PCDHB14 PCDHB15 PCDHB16 PCDHB2 PCDHB3 PCDHB5 PCDHB7 PCDHB8 PCDHGA3 PCDHGA6 PCDHGB1 PCDHGB4 PCDHGB6 PCDHGC4 PCLO PCM1 PCMT1 PCNT PDCD6IP PDE4DIP PDGFD PDHB PDIA3 PDIA6 PDZD11 PEA15 PEAK1 PEBP1 PES1 PEX13 PEX14 PEX5 PEX5L PFDN5 PFKL PFKM PFKP PFN1 PFN2 PGAM1 PGAM4 PGAM5 PGD PGK1 PGM2L1 PGRMC1 PHB1 PHB2 PHF6 PHGDH PI4KA PIN1 PIP PIP4P1 PITPNC1 PKM PKP4 PLCB1 PLCB3 PLCB4 PLCXD2 PLD3 PLEC PLEKHA5 PLEKHA6 PLEKHO1 PLPPR1 PLPPR3 PLXNA1 PLXNA2 PLXNA3 PLXNA4 PMEL PNMA1 PNMA2 PNMA8A PNPLA8 PODXL POLDIP3 PON1 POTEF POTEI POTEJ PPFIA2 PPFIA3 PPIA PPIB PPIG PPP1CA PPP1CB PPP1CC PPP1R12A PPP1R12B PPP1R12C PPP1R18 PPP1R9A PPP1R9B PPP2CA PPP2R1A PPP2R2A PPP2R5D PPP2R5E PPP3CA PPP3CC PPP6C PPP6R2 PRDX1 PRDX2 PRDX3 PRDX5 PRDX6 PREP PRICKLE2 PRKACA PRKACB PRKAG1 PRKAR1A PRKAR2A PRKAR2B PRKCE PRKDC PRKG2 PRKRA PRP4K PRPF19 PRPF3 PRPF4 PRPF6 PRPF8 PRPH PRR36 PRRT2 PRSS1 PRUNE2 PSAP PSMC1 PSMC3 PSMC4 PSMC5 PSMC6 PSMD1 PSMD11 PSMD12 PSMD2 PSMD3 PSMD4 PTGES3 PTK7 PTN PTPN1 PTPRA PTPRD PTPRF PTPRG PTPRO PTPRS PURA PURG PYGB PYGL PYGM RAB10 RAB11B RAB11FIP2 RAB14 RAB18 RAB1A RAB1B RAB21 RAB2A RAB2B RAB33A RAB33B RAB35 RAB3A RAB3B RAB3C RAB3IP RAB4A RAB4B RAB5A RAB5B RAB5C RAB6A RAB6B RAB7A RAB8B RABL6 RAC1 RAC3 RAE1 RAI14 RALA RALB RALBP1 RALY RAN RANBP6 RAP1A RAP1B RAP1GDS1 RAP2C RAPGEF4 RARS1 RASAL2 RBBP6 RBFA RBM14 RBM25 RBM39 RBMX RBP1 RCN1 RCN2 RDX REEP1 REPS1 RET RHEB RHOA RHOB RHOC RHOQ RHOT1 RIMS1 RIMS2 RMDN3 RNF150 RNH1 RNPS1 ROBO1 ROBO2 RP9 RPL10 RPL10A RPL11 RPL12 RPL13 RPL13A RPL14 RPL15 RPL17 RPL18 RPL18A RPL19 RPL21 RPL22 RPL23 RPL23A RPL24 RPL26 RPL27 RPL27A RPL28 RPL29 RPL3 RPL30 RPL31 RPL32 RPL34 RPL35 RPL35A RPL36 RPL36A RPL36AL RPL37A RPL38 RPL39 RPL4 RPL5 RPL6 RPL7 RPL7A RPL7L1 RPL8 RPL9 RPLP0 RPLP1 RPLP2 RPN1 RPN2 RPS10 RPS11 RPS12 RPS13 RPS14 RPS15 RPS15A RPS16 RPS17 RPS18 RPS19 RPS2 RPS20 RPS23 RPS24 RPS25 RPS26 RPS27A RPS28 RPS29 RPS3 RPS3A RPS4X RPS4Y1 RPS5 RPS6 RPS7 RPS8 RPS9 RPSA RPSA2 RRP12 RSPO2 RTCB RTN1 RTN3 RTN4 RTRAF RUFY3 RUVBL1 RUVBL2 RYR3 S100A7 S100A8 S100A9 SAFB SAMM50 SANBR SAR1A SART1 SCAPER SCCPDH SCG2 SCN2A SCN3A SCN5A SCN8A SCN9A SCP2 SCRN1 SDCBP SDK1 SEC13 SEC16A SEC22B SEC31A SEMA4C SEMG1 SEMG2 SEPTIN11 SEPTIN3 SEPTIN5 SEPTIN6 SEPTIN7 SEPTIN9 SERINC1 SERPINB12 SERPINB3 SF3B1 SF3B2 SF3B3 SFPQ SFRP1 SFXN1 SFXN3 SGCE SGPL1 SH3BGRL2 SH3GLB1 SHISA6 SHTN1 SIPA1L2 SIPA1L3 SKP1 SLC17A6 SLC18A3 SLC25A1 SLC25A11 SLC25A12 SLC25A13 SLC25A22 SLC25A25 SLC25A3 SLC25A4 SLC25A5 SLC25A6 SLC2A14 SLC30A1 SLC3A2 SLC43A2 SLC4A10 SLC4A7 SLC4A8 SLIT1 SLIT2 SLITRK3 SLITRK4 SLX9 SMAP2 SMC3 SMOC2 SMPD3 SNAP25 SNAP91 SNCG SNPH SNRNP200 SNRNP40 SNRPB2 SNRPD2 SNRPD3 SNU13 SNX12 SOD1 SON SORBS1 SORBS2 SPECC1 SPECC1L SPHKAP SPINT2 SPIRE1 SPRY4 SPTAN1 SPTBN1 SPTBN2 SPTBN4 SRC SRCIN1 SRGAP1 SRGAP2 SRI SRP14 SRP9 SRPK2 SRRM1 SRRM2 SSBP1 SSH1 ST13 ST7 STAMBP STAU1 STAU2 STIP1 STMN1 STMN2 STOML2 STON2 STRAP STUB1 STX12 STX1A STX1B STX7 STXBP1 SUB1 SUCLA2 SUGP2 SUGT1 SULF2 SV2A SVIL SYBU SYN1 SYN3 SYNCRIP SYNE1 SYNGAP1 SYNGR3 SYNM SYP SYT1 SYT11 SYT13 SYT2 SYT4 SYT5 SYT7 TAC1 TAF2 TAGLN3 TANC2 TAOK1 TAOK2 TBC1D10B TBC1D19 TBCB TCOF1 TCP1 TENM1 TENM3 TENM4 TFAM TFG TGFBR1 THRAP3 THSD7A TIMM50 TJP1 TKT TLN2 TMA16 TMCC1 TMCC2 TMCC3 TMED10 TMEFF1 TMEFF2 TMEM132A TMEM97 TMOD1 TMOD2 TMOD3 TMSB10 TMSB4X TNIK TNPO2 TOLLIP TOM1 TOP1 TPBGL TPGS1 TPI1 TPM1 TPM3 TPM4 TPT1 TRA2B TRAPPC14 TRAPPC5 TRIM2 TRIM21 TRIM28 TRIM3 TRIM71 TRIO TRIOBP TRMT10C TSG101 TSR1 TTN TTYH3 TUBA1A TUBA1B TUBA4A TUBB TUBB2A TUBB2B TUBB3 TUBB4A TUBB4B TUBB6 TUFM TWF1 TWF2 TXN TYRO3 U2SURP UBA1 UBE2M UBE2N UBE4A UBR4 UBTF UCHL1 ULBP3 UNC5C UQCRC2 USO1 USP27X USP5 USP9X VAMP2 VANGL2 VAPA VAPB VAT1 VAT1L VCL VCP VDAC1 VDAC2 VDAC3 VGF VIM VPS28 VPS33B VPS35 VPS4A VTA1 WASHC2A WBP11 WDR1 WDR37 WDR47 WNK2 WWP2 XKR7 XPNPEP1 XPR1 XRCC1 XRCC5 XRCC6 YBX1 YBX3 YME1L1 YWHAB YWHAE YWHAG YWHAH YWHAQ YWHAZ ZBTB43 ZC2HC1A ZCCHC17 ZCCHC3 ZNF593

Column: mmc10.xlsx-RIMS1_combined-Gene
Caption: S2 and S7, Data S5 and S6, and Tables S4, S5, S6, S7, S8, **S9**  Table S9. Interactor and non-interactor genes in the 19 individual IP and the 9 combined datasets, related to Figure 2
Genes (723): ABLIM1 ABLIM2 ABLIM3 ACOT7 ACTA1 ACTB ACTBL2 ACTC1 ACTG1 ACTN4 ACTR10 ACTR1A ACTR2 ACTR3 ADD1 ADD2 ADD3 AFAP1 AFG3L2 AGAP1 ALB ALDOA ALYREF ANK2 ANK3 ANXA2 AP2A1 AP2A2 AP2B1 AP2M1 AP3B2 AP3D1 AP3M1 APOD ARF1 ARF4 ARGLU1 ARHGAP21 ARL8B ARMCX4 ARPC1A ARPC2 ARPC3 ARPC4 ARPC5 ARPC5L ATAD5 ATAT1 ATP1A2 ATP1A3 ATP1B1 ATP2B1 ATP5F1A ATP5F1B ATP5F1C ATP5F1D ATP5ME ATP5MG ATP5PO ATP6V0A1 ATP6V0D1 ATP6V1A ATP6V1B2 ATP6V1C1 ATP6V1D ATP6V1E1 ATP6V1G1 ATP6V1G2 ATP9A AURKAIP1 BANF1 BASP1 BCKDHA BCKDHB BSCL2 BSN BTF3L4 C11orf98 C19orf53 CACNA2D1 CALM1 CALM2 CALML3 CALR CAMK2B CAMK2D CAMK2G CAMKV CAMSAP3 CAPZA1 CAPZA2 CAPZB CARM1 CASK CASP14 CCDC91 CCT2 CCT3 CCT4 CCT6A CCT7 CDC42 CDC42BPB CDC5L CDH2 CEP135 CEP170 CFL1 CHTOP CKAP4 CKB CLASP1 CLASP2 CLIP2 CLTA CLTB CLTC CLU CMAS CNNM2 CNTN1 CNTNAP1 COA4 CORO1C CORO2A CORO2B CRABP1 CRACD CRMP1 CS CSNK2A1 CTNNA2 CTNNB1 CTNND1 CTNND2 CTSD CTTN DAPK1 DBN1 DBT DCD DCLK1 DCTN1 DCTN2 DCX DDX17 DDX3X DDX41 DDX5 DDX56 DES DHX15 DHX9 DLD DLST DMTN DPYSL2 DPYSL3 DPYSL4 DPYSL5 DSG1 DSP DST DSTN DYNC1H1 DYNC1LI1 DYNLL1 DYNLL2 DZIP3 EDIL3 EEF1A2 EEF2 EFHD2 EHD1 EIF2S1 EIF2S3 EIF4A2 EIF5A ELAVL1 ELAVL2 ELAVL3 ELAVL4 ELOC ENO1 ENO2 EPB41 EPB41L1 EPB41L3 EPB41L5 EPHA5 EPRS1 ERC1 ERC2 ERH FARP1 FASN FAU FBXO41 FGF13 FLG2 FLII FLOT1 FLOT2 FMN2 FMNL2 FMR1 FSCN1 FTSJ3 FXR1 FYN GABBR1 GABBR2 GAP43 GAPDH GAPDHS GDI1 GDI2 GFRA2 GNA11 GNAI1 GNAI2 GNAI3 GNAO1 GNAQ GNAS GNB1 GNB2 GNG2 GNL2 GNL3 GPI GPRIN1 GRAMD1A GRB2 GRIP1 GRN GRPEL1 GSN GSTP1 GTPBP4 H1-0 H1-10 H1-2 H1-3 H1-4 H1-5 H2AC7 H2AX H2AZ1 H2BC15 H3-3A H4C1 HACD3 HK1 HNRNPA0 HNRNPA1 HNRNPA2B1 HNRNPA3 HNRNPAB HNRNPC HNRNPD HNRNPDL HNRNPH1 HNRNPH2 HNRNPH3 HNRNPK HNRNPL HNRNPM HNRNPR HNRNPU HP1BP3 HSBP1 HSD17B10 HSD17B12 HSP90AA1 HSP90AB1 HSP90B1 HSPA12A HSPA1A HSPA4 HSPA4L HSPA5 HSPA8 HSPA9 HSPD1 HSPE1 HSPH1 HYOU1 IARS1 IDH1 IGF2BP1 IGF2BP2 IGF2BP3 IGFBP5 ILF2 ILF3 INA IQSEC1 JAK1 JAKMIP1 JAKMIP2 JAKMIP3 JUP KALRN KCTD12 KCTD16 KCTD8 KHDRBS1 KHDRBS3 KIDINS220 KIF21B KIF2A KIF5C KPRP KRT1 KRT10 KRT13 KRT14 KRT16 KRT17 KRT18 KRT19 KRT2 KRT222 KRT31 KRT36 KRT4 KRT5 KRT6B KRT6C KRT73 KRT77 KRT78 KRT8 KRT84 KRT9 L1CAM LACTB LARP1 LDHA LDHB LIMA1 LIN7A LRRC59 LRRFIP2 LSAMP LUC7L2 LY6H MACF1 MAP1A MAP1B MAP1LC3A MAP1LC3B MAP2 MAP4 MAP4K4 MAP6 MAP7 MAP7D1 MAPK8IP1 MAPK8IP3 MAPRE2 MAPRE3 MAPT MARCKS MARCKSL1 MARK1 MARK2 MARK3 MATR3 MDH2 MDK MIA3 MPRIP MRPL14 MRPL15 MRPL16 MRPL22 MRPL33 MTCL3 MYCBP2 MYEF2 MYH10 MYH14 MYH9 MYL12A MYL6 MYL6B MYO18A MYO1B MYO1C MYO5A NACA NAT10 NAV1 NCAM1 NEB NEFH NEFL NEFM NES NIFK NLGN2 NME1-NME2 NMT1 NONO NOP16 NPM1 NTM NUCLEOLIN NVL OLA1 P2RX3 PABPC1 PABPC4 PAFAH1B3 PALM PALM2AKAP2 PARK7 PCBP1 PCBP2 PCDHB8 PCDHGB2 PCDHGB6 PCLO PCM1 PCMT1 PDIA3 PDZD11 PES1 PFN1 PFN2 PGD PGK1 PHB1 PHB2 PHF6 PHLDB1 PIP PKM PLBD2 PLD3 PLEC PLEKHA5 PLEKHA6 PLXNA4 PNN POTEF POTEI POTEJ PPFIA1 PPFIA2 PPFIA3 PPIA PPP1CA PPP1CB PPP1CC PPP1R12A PPP1R18 PPP1R9A PPP1R9B PPP2CA PPP2CB PPP2R1A PPP2R2A PPP2R5C PPP2R5E PRDX1 PRDX2 PRDX5 PRICKLE2 PRKAR2A PRKAR2B PRKRA PRP4K PRPF8 PRPH PRSS1 PSIP1 PSMD12 PSMD4 PTBP1 PTDSS1 PTN PTPRD PYGB RAB10 RAB14 RAB1A RAB2A RAB35 RAB3A RAB3B RAB5C RAB6A RAB6B RAB6C RAB7A RAB8A RABL6 RAC1 RAI14 RALA RALY RAN RAP1GDS1 RAPGEF4 RBBP6 RBFA RBIS RBM39 RBMX RBP1 RCN2 REEP1 REEP4 RHOB RHOC RHOG RHOQ RIMS2 RIMS3 RP9 RPL10 RPL10A RPL11 RPL12 RPL13 RPL13A RPL14 RPL15 RPL17 RPL18 RPL18A RPL19 RPL21 RPL22 RPL23 RPL23A RPL24 RPL26 RPL26L1 RPL27 RPL27A RPL28 RPL29 RPL3 RPL30 RPL31 RPL32 RPL34 RPL35 RPL35A RPL36 RPL36A RPL36AL RPL37A RPL38 RPL39 RPL4 RPL5 RPL6 RPL7 RPL7A RPL7L1 RPL8 RPL9 RPLP0 RPLP1 RPLP2 RPS10 RPS11 RPS12 RPS13 RPS14 RPS15 RPS15A RPS16 RPS17 RPS18 RPS19 RPS2 RPS20 RPS23 RPS24 RPS25 RPS26 RPS27A RPS28 RPS29 RPS3 RPS3A RPS4X RPS4Y1 RPS5 RPS6 RPS7 RPS8 RPS9 RRP12 RSPO2 RTN1 RTN4 RUFY3 S100A8 S100A9 SAFB SAMD1 SARM1 SBSN SCAI SDCBP SELENOH SERPINB12 SF3B3 SFRP1 SFSWAP SIPA1L2 SLC25A3 SLC25A5 SLC25A6 SLIT1 SLX9 SNAP25 SNCG SNRNP200 SNRPE SON SORBS1 SPATA31H1 SPECC1L SPTAN1 SPTBN1 SPTBN2 SPTBN4 SRC SRCIN1 SRP14 SRP9 SRPK2 SRRM1 SRRM2 SRSF3 ST13 STAU1 STAU2 STMN1 STXBP1 SUGP2 SV2A SVIL SYNCRIP SYNE2 SYNM SYT1 SYT11 TAGLN3 TANC2 TCOF1 TCP1 TFAM THSD7A THY1 TLR7 TMA16 TMOD1 TMOD2 TMOD3 TMSB10 TMSB4X TNIK TOP1 TPM1 TPM3 TRA2B TRIM21 TRIM71 TRMT10C TSC1 TSR1 TTN TUBA1A TUBA1B TUBB TUBB2A TUBB2B TUBB3 TUBB4A TUBB4B TUFM TWF1 TXN U2SURP UBA1 UCHL1 UNC13A UNC13B VANGL2 VAPA VAT1 VAT1L VCP VDAC1 VDAC2 VDAC3 VGF VIM WBP11 WDR1 WDR47 WWC3 XRCC6 YWHAB YWHAE YWHAG YWHAH YWHAQ YWHAZ ZC2HC1A ZCCHC17 ZNF189 ZNF300 ZNF593

Column: mmc10.xlsx-SYNGAP1_combined-Gene
Caption: S2 and S7, Data S5 and S6, and Tables S4, S5, S6, S7, S8, **S9**  Table S9. Interactor and non-interactor genes in the 19 individual IP and the 9 combined datasets, related to Figure 2
Genes (1108): ABCA13 ABI1 ABI2 ABLIM1 ABTB3 ACAT1 ACAT2 ACLY ACOT7 ACTA1 ACTB ACTBL2 ACTC1 ACTG1 ACTL6B ACTN4 ACTR1A ACTR2 ACTR3 ADD1 ADD2 ADD3 ADGRL2 AFAP1 AGAP1 AGAP3 AGK AGTPBP1 AKAP12 AKAP17A AKAP9 ALB ALCAM ALDH18A1 ALDOA ANK1 ANK2 ANK3 ANXA2 AP2A1 AP2A2 AP2B1 AP2M1 AP2S1 AP3B1 AP3B2 AP3D1 AP3M1 AP3S1 AP3S2 APC2 ARF1 ARGLU1 ARHGAP21 ARHGAP39 ARHGDIA ARHGEF7 ARL14EP ARL6IP4 ARL8A ARL8B ARPC1A ARPC2 ARPC3 ARPC4 ARPC5 ARPC5L ARVCF ASF1A ASTN1 ATAD3B ATAT1 ATF7IP ATP1A2 ATP1A3 ATP1A4 ATP1B1 ATP2B1 ATP2B4 ATP5F1A ATP5F1B ATP5F1C ATP5F1D ATP5MF ATP5PB ATP5PO ATP6AP1 ATP6AP2 ATP6V0A1 ATP6V0C ATP6V0D1 ATP6V1A ATP6V1B2 ATP6V1C1 ATP6V1D ATP6V1E1 ATP6V1F ATP6V1G1 ATP6V1G2 ATP6V1H ATXN2L BACC1 BAIAP2 BANF1 BASP1 BCAS2 BCLAF1 BRK1 BRSK1 BTBD1 BTBD2 C12orf57 C19orf53 C1orf35 C2CD2L CACNA2D1 CACNA2D2 CALM1 CALML5 CALR CAMK2B CAMK2D CAMK2G CAMKV CAMSAP3 CAND1 CANX CAPRIN1 CAPZA1 CAPZA2 CAPZB CARMIL2 CASK CASP14 CCDC124 CCNY CCT2 CCT3 CCT4 CCT5 CCT6A CCT7 CCT8 CD59 CDC42 CDC5L CDH2 CDK11B CDK12 CENPV CEP170 CFL1 CFL2 CHD3 CHD4 CHD5 CHERP CHMP1A CHMP2A CHMP3 CHMP4B CHTOP CKAP4 CKAP5 CKB CLASP1 CLASP2 CLIP2 CLK1 CLTA CLTB CLTC CMAS CNKSR2 CNTFR CNTN1 CNTNAP1 COA5 CORO1C CORO2A CORO2B COTL1 CRABP1 CRACD CRBN CRIP2 CRMP1 CS CSNK1G1 CSNK1G2 CSNK1G3 CSNK2A1 CTNNA1 CTNNA2 CTNNB1 CTNND1 CTNND2 CTSD CTTN CYFIP2 CYLD CYTH2 DAPK1 DARS1 DBN1 DCAF7 DCD DCHS1 DCLK1 DCLK2 DCX DDB1 DDX17 DDX18 DDX23 DDX39B DDX3X DDX41 DDX56 DGKI DHX15 DHX29 DHX30 DHX9 DLAT DLD DLG4 DLG5 DLST DMTN DNAJC6 DNAJC9 DNM3 DOCK7 DPY30 DPYSL2 DPYSL3 DPYSL4 DPYSL5 DSP DST DSTN DYNC1H1 DYNC1I2 DYNC1LI1 DYNLL1 DYNLL2 DYNLRB1 DYNLT1 DYRK1A DYRK1B ECHS1 EDC4 EDIL3 EEF1A1 EEF1A2 EEF1G EEF2 EFHD2 EFTUD2 EHD1 EHD3 EIF1AX EIF2S1 EIF2S2 EIF2S3 EIF4A2 EIF4A3 EIF5A ELAVL1 ELAVL2 ELAVL3 ELAVL4 ELOB ELOC ELOF1 EMD ENAH ENO1 ENO2 EPB41 EPB41L1 EPB41L3 EPB41L4B EPB41L5 EPHA4 EPHA5 EPN2 EPRS1 ERC1 ERC2 ERH ERLIN1 ERLIN2 ESD EVL FAAP100 FABP5 FAM171A2 FAM76B FARP1 FARSA FASN FAU FBLL1 FBXO41 FGF13 FLG2 FLII FLOT1 FLOT2 FMNL2 FMR1 FRAS1 FRG1 FSCN1 FTSJ3 FXR1 FXR2 FYN FYTTD1 G3BP2 GAB2 GABARAPL2 GANAB GAP43 GAPDH GAREM2 GDI1 GDI2 GFRA1 GFRA2 GGA3 GIT1 GLIPR2 GNA11 GNAI1 GNAI2 GNAI3 GNAL GNAO1 GNAQ GNAS GNAZ GNB1 GNB2 GNG2 GNL2 GNL3 GOLGA3 GPATCH1 GPATCH8 GPC2 GPHN GPI GPRIN1 GRB2 GRIP1 GRN GSK3B GSN GSTP1 GTF2B GTPBP4 GYG1 GYS1 H1-0 H1-10 H1-2 H1-3 H1-4 H1-5 H2AC25 H2AC4 H2AC7 H2AJ H2AX H2AZ1 H2BC15 H3-3A H3-4 H4C1 HACD3 HADHA HDAC2 HK1 HLA-A HLA-C HNRNPA0 HNRNPA1 HNRNPA2B1 HNRNPA3 HNRNPC HNRNPD HNRNPDL HNRNPF HNRNPH1 HNRNPH2 HNRNPH3 HNRNPK HNRNPL HNRNPM HNRNPR HNRNPU HNRNPUL2 HP1BP3 HSBP1 HSD17B10 HSP90AA1 HSP90AB1 HSP90B1 HSPA12A HSPA4 HSPA5 HSPA8 HSPA9 HSPB1 HSPD1 HSPE1 HSPE1-MOB4 HSPH1 IDH1 IDH2 IGF2BP1 IGF2BP2 IGF2BP3 IGFBP5 IGLL5 IGLON5 ILF2 ILF3 IMPDH2 INA IQSEC1 ISL1 ISL2 IST1 ITM2C JUP KALRN KARS1 KCTD16 KHDRBS1 KHDRBS2 KHDRBS3 KIAA1217 KIDINS220 KIF21B KIF2A KIF5C KIRREL3 KLF16 KLHDC10 KPNA3 KPNA6 KPNB1 KPRP KRAS KRT1 KRT10 KRT13 KRT14 KRT15 KRT16 KRT17 KRT18 KRT19 KRT2 KRT222 KRT31 KRT4 KRT5 KRT6A KRT6B KRT72 KRT77 KRT8 KRT85 KRT86 KRT9 KRTAP2-1 L1CAM LACTB LAMTOR1 LAMTOR3 LARP1 LAS1L LDB1 LDHA LDHB LEMD2 LIG3 LIMA1 LIMCH1 LIN7A LIN7C LLGL1 LLPH LRRC47 LRRC59 LRRFIP2 LSAMP LSM12 LSM8 LUC7L LUC7L2 LUC7L3 LY6H LYNX1 LYPD1 LZTS1 MACF1 MACROH2A1 MAGOHB MAP1A MAP1B MAP1LC3A MAP1LC3B MAP2 MAP3K7 MAP4 MAP4K4 MAP6 MAP7 MAP7D1 MAPK8IP1 MAPK8IP3 MAPRE1 MAPRE2 MAPRE3 MAPT MARCKS MARK1 MARK2 MARK3 MATR3 MCF2L2 MCTS1 MDGA1 MDH2 MDK MECP2 MGST3 MICU1 MICU3 MPG MPRIP MRPL14 MRPL15 MRPL16 MRPL22 MRPL33 MRPL40 MRPL48 MRPS11 MRPS12 MRPS7 MSANTD4 MTCL3 MTFR1L MTRFR MTX2 MYEF2 MYH10 MYH11 MYH14 MYH2 MYH9 MYL12A MYL12B MYL6 MYL6B MYO18A MYO1B MYO1C MYO5A NACA NAT10 NAV1 NAV3 NCAM1 NCAM2 NCKAP1 NCOA5 NCOA7 NEFH NEFL NEFM NEGR1 NEMF NES NHSL3 NIFK NIPSNAP1 NME1-NME2 NMT1 NOL12 NOL6 NOL9 NONO NOP16 NPM1 NRP1 NSD2 NSF NSUN4 NSUN5 NTM NTRK2 NUCLEOLIN NUFIP2 NUMB NUMBL NUP153 OSBPL6 OXCT1 P2RX3 PABPC1 PABPC4 PAFAH1B1 PAFAH1B2 PAFAH1B3 PAG1 PAICS PAK1IP1 PAK5 PALM PALM2AKAP2 PARK7 PARP1 PCBP1 PCBP2 PCDH18 PCDH8 PCDHA12 PCDHA4 PCDHA7 PCDHB10 PCDHB14 PCDHB15 PCDHB2 PCDHGB2 PCDHGB4 PCDHGB6 PCLO PCM1 PCMT1 PDHA1 PDHB PDIA3 PDZD11 PELP1 PES1 PFKL PFKM PFKP PFN1 PFN2 PGAM1 PGAM2 PGAM5 PGD PGK1 PGM2L1 PHB1 PHB2 PHF5A PHF6 PHLDB1 PIP PIP4K2A PIP4P1 PKHD1 PKM PKP4 PLCB4 PLCD3 PLCXD2 PLD3 PLEC PLEKHA5 PLEKHA6 PLEKHO1 PLPPR3 PLXNA4 PNMA1 PNN POM121 POM121C POTEE POTEF POTEI POTEJ PPFIA1 PPFIA2 PPFIA3 PPFIBP1 PPIA PPIG PPP1CA PPP1CB PPP1CC PPP1R12A PPP1R18 PPP1R9A PPP1R9B PPP2CA PPP2R1A PPP2R2A PRCC PRDX1 PRDX2 PRDX3 PRDX5 PRICKLE2 PRKACB PRKAR2A PRKAR2B PRKDC PRKRA PRMT1 PRMT5 PRP4K PRPF19 PRPF3 PRPF31 PRPF4 PRPF40A PRPF6 PRPF8 PRPH PRPS1 PRRC2A PRSS1 PSD PSD2 PSIP1 PSMC4 PSMD12 PTN PTPRD PTPRS PUF60 PUM1 PYGB RAB10 RAB11FIP2 RAB14 RAB1A RAB2A RAB35 RAB3A RAB3B RAB3C RAB4B RAB5B RAB5C RAB6A RAB6B RAB7A RABL6 RAC1 RAD23A RAI14 RALA RALY RAN RAP1A RAP1GDS1 RAPGEF4 RASAL2 RBBP6 RBBP7 RBFA RBIS RBM14 RBM17 RBM25 RBM39 RBMX RBMXL1 RCN2 RFTN1 RHOA RHOB RHOC RHOQ RIMS2 RIMS4 RP9 RPA1 RPA2 RPL10 RPL10A RPL11 RPL12 RPL13 RPL13A RPL14 RPL15 RPL17 RPL18 RPL18A RPL19 RPL21 RPL22 RPL23 RPL23A RPL24 RPL26 RPL27 RPL27A RPL28 RPL29 RPL3 RPL30 RPL31 RPL32 RPL34 RPL35 RPL36 RPL36A RPL36AL RPL37A RPL38 RPL4 RPL5 RPL6 RPL7 RPL7A RPL7L1 RPL8 RPL9 RPLP0 RPLP1 RPLP2 RPN1 RPS10 RPS11 RPS12 RPS13 RPS14 RPS15 RPS15A RPS16 RPS17 RPS18 RPS19 RPS2 RPS20 RPS23 RPS24 RPS25 RPS26 RPS27A RPS27L RPS28 RPS29 RPS3 RPS3A RPS4X RPS4Y1 RPS5 RPS6 RPS7 RPS8 RPS9 RPSA RPSA2 RPUSD3 RRP12 RSBN1 RSPO2 RTCB RTN1 RTN4 RTN4RL2 RUFY3 RUVBL1 RUVBL2 S100A11 S100A8 S100A9 SAFB SAFB2 SART1 SBSN SCAF1 SCAF4 SCRN1 SCYL2 SDCBP SEC13 SEC16A SEC23A SEC24C SELENOH SEMA4C SENP3 SEPTIN3 SEPTIN5 SEPTIN7 SETDB1 SF3A1 SF3A2 SF3A3 SF3B1 SF3B2 SF3B3 SF3B4 SF3B5 SF3B6 SFPQ SFRP1 SFSWAP SFXN3 SGPL1 SH3BGRL2 SIPA1L2 SKP1 SLC25A1 SLC25A11 SLC25A13 SLC25A22 SLC25A3 SLC25A4 SLC25A5 SLC25A6 SLC4A10 SLC4A7 SLC4A8 SLIT1 SLIT2 SLX9 SMNDC1 SMOC2 SMU1 SNAP25 SNAP91 SNCG SNRNP200 SNRNP40 SNRPA1 SNRPB SNRPD1 SNRPD2 SNRPD3 SNRPF SNU13 SON SORBS1 SORBS2 SPATA2 SPECC1L SPTAN1 SPTBN1 SPTBN2 SPTBN4 SRCIN1 SREK1 SRP14 SRP9 SRPK2 SRRM1 SRRM2 SRRM4 SRSF10 SRSF11 SRSF3 SRSF7 SRSF9 SSBP1 SSBP3 SSBP4 SSH1 ST13 STAU2 STMN1 STMN2 STOM STOML2 STT3B STX1B STXBP1 SUGP2 SUN2 SVIL SYN2 SYN3 SYNCRIP SYNM SYT1 SYT11 SYT2 SYT4 SYT7 TAB1 TAB2 TAF2 TAGLN2 TAGLN3 TANC2 TARDBP TBC1D10B TBC1D24 TCOF1 TCP1 TDRD6 TENM1 TEX10 TFAM TFE3 THRAP3 THSD7A THY1 TLN2 TMA16 TMEFF1 TMEM132A TMOD1 TMOD2 TMOD3 TMPO TMSB10 TMSB4X TNIK TOP1 TOP2B TPI1 TPM1 TPM2 TPM3 TPM4 TRA2A TRA2B TRAF7 TRIM2 TRIM21 TRIM3 TRIM46 TRIO TRIOBP TRMT10C TSPYL5 TSR1 TUBA1A TUBA1B TUBA4A TUBB TUBB1 TUBB2A TUBB2B TUBB3 TUBB4A TUBB4B TUBB6 TUFM TXN U2SURP UBA1 UBQLN2 UCHL1 UPF1 UPF2 URB1 UTP3 VAMP2 VANGL2 VASP VAT1 VCP VDAC1 VDAC2 VDAC3 VGF VIM VMA21 VPS4A VTA1 WASF1 WASF3 WBP11 WDR1 WDR18 WDR47 WDR77 XKR4 XPR1 XRCC1 XRCC5 XRCC6 YBX1 YES1 YTHDC1 YWHAB YWHAE YWHAG YWHAH YWHAQ YWHAZ ZBTB10 ZC2HC1A ZCCHC17 ZCCHC3 ZFHX3 ZNF593 ZNF706 ZNF787

Column: mmc10.xlsx-wk2_combined-Gene
Caption: S2 and S7, Data S5 and S6, and Tables S4, S5, S6, S7, S8, **S9**  Table S9. Interactor and non-interactor genes in the 19 individual IP and the 9 combined datasets, related to Figure 2
Genes (1000): ABAT ABCA13 ABLIM1 ABLIM2 ABLIM3 ACAT2 ACLY ACOT7 ACSL4 ACTA1 ACTB ACTBL2 ACTG1 ACTL6B ACTN1 ACTN2 ACTN4 ACTR10 ACTR1A ACTR2 ACTR3 ACTR3B ACVR1B ADD1 ADD2 ADD3 ADGRL3 AFAP1 AFDN AGAP1 AGAP3 AJM1 AKAP11 AKAP12 AKAP13 AKAP9 ALB ALDH18A1 ALDOA ALYREF ANK1 ANK2 ANK3 ANKRD28 ANO2 ANXA2 AP2A1 AP2A2 AP2B1 AP2M1 AP3B2 AP3D1 AP3M1 AP3S1 APC2 APLP2 APOB APP ARGLU1 ARHGAP21 ARHGEF11 ARHGEF7 ARID3A ARID3B ARL8A ARL8B ARPC1A ARPC2 ARPC3 ARPC4 ARPC5 ARPC5L ARVCF ASAP1 ATAD3A ATAD3B ATF7IP ATP1A2 ATP1A3 ATP1B1 ATP2B1 ATP5F1A ATP5F1B ATP5F1C ATP5MF ATP5MG ATP5PB ATP5PO ATP6V0A1 ATP6V0D1 ATP6V1A ATP6V1B2 ATP6V1C1 ATP6V1D ATP6V1E1 ATP6V1G2 ATP9A AZGP1 B3GALT2 BAIAP2 BANF1 BASP1 BCAS2 BCAT1 BCLAF1 BCO1 BTK C12orf57 C1QBP C1orf35 C2CD3 C3 CACNA2D1 CALM1 CALML3 CALML5 CAMK2D CAMK2G CAMKV CAMSAP2 CAMSAP3 CAND1 CANX CAP1 CAPRIN1 CAPZA1 CAPZA2 CAPZB CASK CASP14 CCDC88A CCDC88C CCNY CCT2 CCT3 CCT4 CCT5 CCT6A CCT7 CCT8 CD59 CDC42 CDC42BPB CDC5L CDH2 CENPV CEP170 CFL1 CFL2 CHD3 CHERP CHMP1A CHMP1B CHMP2A CHMP3 CHMP4A CHMP4B CHMP5 CHRNA3 CHRNB4 CHTOP CIRBP CKAP4 CKAP5 CKB CLASP1 CLASP2 CLIP2 CLTA CLTB CLTC CMAS CMPK1 CNOT12 CNTFR CNTN1 CNTNAP1 COPG2 CORO1C CORO2A CORO2B COTL1 CPEB4 CRABP1 CRACD CRMP1 CSNK1A1 CSNK1G3 CSNK2A1 CSTF2 CTNNA1 CTNNA2 CTNNB1 CTNNBL1 CTNND1 CTNND2 CTSD CTTN CWC15 CYFIP2 CYLD DAAM1 DAB2IP DAPK1 DARS1 DBN1 DCAF7 DCD DCLK1 DCTN1 DCTN2 DCTN3 DCTN4 DCTN5 DCX DCXR DDAH2 DDX1 DDX17 DDX23 DDX3X DDX41 DDX5 DDX56 DES DHX15 DHX29 DHX9 DICER1 DLG1 DLG4 DLG5 DMTN DNAJA1 DNAJA2 DNER DNM1L DOCK11 DOCK7 DPY30 DPYSL2 DPYSL3 DPYSL4 DPYSL5 DSG1 DSP DST DSTN DYNC1H1 DYNC1LI1 DYNLL1 DYNLL2 DYNLT1 EDC4 EDIL3 EEF1A1 EEF1G EEF2 EFHD2 EFTUD2 EHD1 EIF1AX EIF2B1 EIF4A1 EIF4A2 EIF4A3 EIF5A ELAVL2 ELAVL3 ELAVL4 ELOB ELOC ELOF1 ENAH ENO1 EPB41 EPB41L1 EPB41L3 EPB41L5 EPHA5 EPRS1 ERC1 ERC2 ERH ERLIN2 EWSR1 FAM89B FARP1 FARSA FASN FAU FBXO41 FHOD3 FLG FLG2 FLII FLNC FLOT1 FLOT2 FMNL2 FMR1 FRG1 FRMD4A FRY FRYL FSCN1 FSD1 FSIP2 FTSJ3 FUS FUT7 FXR1 FYN G3BP2 GABARAP GABARAPL2 GAK GAP43 GAPDH GAS2L3 GDI2 GFRA1 GFRA2 GIT1 GLIPR2 GNA11 GNA12 GNA13 GNAI1 GNAI2 GNAI3 GNAO1 GNAQ GNAS GNAZ GNB1 GNB2 GNG2 GNL2 GNL3 GOLGA4 GPC2 GPHN GPRIN1 GPX1 GRAMD1A GRB2 GRIP1 GRN GRSF1 GSK3B GSN GSTP1 GTF2I GTPBP4 H1-0 H1-10 H1-2 H1-3 H1-4 H1-5 H2AC4 H2AC7 H2AX H2AZ1 H2BC15 H3-3A H3-4 H3C1 H3C15 H4C1 HADHA HCN2 HCN3 HCN4 HECTD1 HERC1 HERC2 HIP1R HK1 HNRNPA0 HNRNPA1 HNRNPA2B1 HNRNPA3 HNRNPC HNRNPD HNRNPF HNRNPH1 HNRNPH2 HNRNPH3 HNRNPK HNRNPL HNRNPM HNRNPR HNRNPU HNRNPUL2 HP1BP3 HSBP1 HSD17B10 HSD17B12 HSP90AA1 HSP90AB1 HSP90B1 HSPA12A HSPA4 HSPA5 HSPA8 HSPA9 HSPB1 HSPD1 HSPH1 HUWE1 IARS1 IDH1 IFIT3 IGF1R IGF2BP1 IGF2BP2 IGF2BP3 IGLL5 ILF2 ILF3 INA IQSEC1 ISL1 ISL2 ITM2C JAK1 JAKMIP1 JAKMIP2 JUP KALRN KARS1 KCTD16 KCTD7 KHDRBS1 KIDINS220 KIF21B KIF26A KIF2A KIF3A KIF5A KIF5B KIF5C KIFAP3 KIRREL3 KLC2 KNTC1 KPNB1 KPRP KRAS KRT1 KRT10 KRT14 KRT16 KRT17 KRT18 KRT19 KRT2 KRT31 KRT34 KRT36 KRT4 KRT5 KRT6B KRT6C KRT73 KRT77 KRT78 KRT8 KRT80 KRT9 L1CAM LACTB LCN1 LDB1 LDHB LEMD2 LIG3 LIMA1 LIMCH1 LIN7A LIX1L LLPH LMO7 LNPEP LRCH2 LRCH4 LRPPRC LRRC49 LRRC59 LRRFIP1 LRRFIP2 LSAMP LUC7L2 LZTS1 LZTS2 MACF1 MACROH2A1 MAP1A MAP1B MAP1LC3B MAP1S MAP2 MAP4 MAP4K4 MAP6 MAP7 MAP7D1 MAPK8IP1 MAPK8IP2 MAPK8IP3 MAPRE1 MAPRE2 MAPRE3 MAPT MARCKS MARK1 MARK2 MATR3 MCCC2 MCRS1 MCTP2 MDH2 MDK METTL17 MIA3 MIB1 MICAL3 MOAP1 MPG MPRIP MRPL14 MRPL22 MRPS12 MTCL2 MTCL3 MTUS2 MVP MYCBP2 MYEF2 MYH10 MYH11 MYH13 MYH2 MYH7B MYH9 MYL12A MYL12B MYL6 MYL6B MYL9 MYO18A MYO1B MYO1C MYO1D MYO5A MYO6 MYO9A NACA NAP1L1 NAP1L4 NAT10 NAV1 NAV2 NCAM1 NCOA5 NDEL1 NEFH NEFL NEFM NES NF2 NGFR NME1-NME2 NMT1 NOL12 NONO NOP16 NPM1 NRP1 NSF NSG1 NSG2 NUCLEOLIN NUMA1 OPA1 OSBPL6 OSBPL8 P2RX3 PABPC1 PABPC4 PAFAH1B3 PAICS PAK1IP1 PAK5 PALM PALM2AKAP2 PARK7 PARP1 PCBP1 PCBP2 PCDHA8 PCDHB15 PCDHB2 PCDHB7 PCDHGB6 PCM1 PCMT1 PCNT PDCD6IP PDE4DIP PDIA3 PDZD11 PEAK1 PELP1 PES1 PEX14 PEX5L PFKM PFN1 PFN2 PGAM5 PGK1 PHB1 PHB2 PHF6 PHGDH PIP PKHD1 PKM PKP4 PLCB1 PLCB4 PLD3 PLEC PLEKHA5 PLEKHA6 PLEKHO1 PLXNA4 PMEL PNMA1 POLDIP3 POM121C POTEF POTEI POTEJ PPFIA2 PPFIBP1 PPIA PPIG PPP1CA PPP1CB PPP1CC PPP1R12A PPP1R12B PPP1R12C PPP1R18 PPP1R9A PPP1R9B PPP2CA PPP2R1A PPP3CC PPP6C PRCC PRDX1 PRDX2 PRDX5 PRKAR2A PRKAR2B PRKG2 PRKRA PRMT1 PRMT5 PRP4K PRPF19 PRPF3 PRPF4 PRPF40A PRPF6 PRPF8 PRPH PRR36 PRSS1 PSAP PSMC1 PSMC3 PSMC4 PSMC5 PSMD1 PSMD11 PSMD12 PSMD2 PSMD3 PSMD4 PTN PTPRA PTPRS PYGB PYGM RAB10 RAB14 RAB1A RAB2A RAB35 RAB3A RAB4B RAB6A RAB7A RABL6 RAC1 RAI14 RALA RALB RALY RAN RAP1B RAP1GDS1 RASAL2 RBBP6 RBIS RBM14 RBM17 RBM25 RBM39 RBMX RBMXL1 RCN1 RCN2 RFTN1 RHOA RHOB RHOC RHOQ RHOT1 RIMS2 RNPS1 ROBO2 RP9 RPL10 RPL10A RPL11 RPL12 RPL13 RPL13A RPL14 RPL15 RPL17 RPL18 RPL18A RPL19 RPL21 RPL22 RPL23 RPL23A RPL24 RPL26 RPL27 RPL27A RPL28 RPL29 RPL3 RPL30 RPL31 RPL32 RPL34 RPL35 RPL35A RPL36A RPL37A RPL38 RPL39 RPL4 RPL5 RPL6 RPL7 RPL7A RPL8 RPL9 RPLP0 RPLP1 RPLP2 RPN1 RPN2 RPS10 RPS11 RPS12 RPS13 RPS14 RPS15 RPS15A RPS16 RPS17 RPS18 RPS19 RPS2 RPS20 RPS23 RPS24 RPS25 RPS26 RPS27A RPS27L RPS28 RPS29 RPS3 RPS3A RPS4X RPS4Y1 RPS5 RPS6 RPS7 RPS8 RPS9 RPSA RRP12 RTCB RTN4 RTN4RL2 RTRAF RUFY3 RUVBL1 S100A7 S100A8 S100A9 SAFB SAFB2 SANBR SART1 SCAPER SCYL2 SDK1 SEC13 SEC16A SEC31A SEMA4C SEPTIN11 SEPTIN3 SEPTIN7 SERPINB3 SETDB1 SF3A1 SF3A3 SF3B1 SF3B2 SF3B3 SF3B4 SFPQ SFRP1 SFXN3 SGPL1 SH3BGRL2 SIPA1L2 SIPA1L3 SKP1 SLC25A1 SLC25A11 SLC25A13 SLC25A22 SLC25A3 SLC25A4 SLC25A5 SLC25A6 SLC30A1 SLC4A8 SLIT1 SLIT2 SNPH SNRNP200 SNRNP40 SNRPA1 SNRPB SNRPB2 SNRPD2 SNRPD3 SNU13 SON SORBS1 SORBS2 SPECC1L SPIRE1 SPTAN1 SPTBN1 SPTBN2 SPTBN4 SRCIN1 SREK1 SRGAP1 SRGAP2 SRP14 SRP9 SRRM1 SRRM2 SRSF3 SSBP1 SSBP3 SSH1 ST7 STAMBP STMN2 STOML2 STXBP1 SUB1 SUGP2 SVIL SYNE1 SYNM SYT1 SYT11 SYT7 TAF2 TAGLN2 TAGLN3 TANC2 TBC1D10B TBC1D19 TCOF1 TCP1 THRAP3 THSD7A THY1 TJP1 TMA16 TMCC1 TMCC2 TMCC3 TMEFF1 TMOD1 TMOD2 TMOD3 TMPO TOP1 TPGS1 TPM1 TPM3 TPM4 TRA2B TRIM21 TRIM28 TRIM3 TRIM71 TRIO TRIOBP TSR1 TTN TUBA1A TUBA1B TUBA4A TUBB TUBB2A TUBB2B TUBB3 TUBB4A TUBB4B TUFM TWF1 TWF2 TXN U2SURP UBA1 UBR4 UCHL1 URB1 USP27X USP5 VANGL2 VAPA VAPB VAT1 VCP VDAC1 VDAC2 VGF VIM VPS28 VPS4A VTA1 WASHC2A WBP11 WDR1 WDR47 XPR1 XRCC1 XRCC5 XRCC6 YBX3 YES1 YME1L1 YTHDC1 YWHAB YWHAE YWHAG YWHAH YWHAQ YWHAZ ZBTB43 ZC2HC1A ZCCHC17 ZNF593 ZNF706
